Paper: PMC5517040 (part 23 of 40)
Gene lists read by software from the paper's tables and supplementary files (Rummagene). Names were converted to human gene symbols, whatever the organism studied; row order is not kept.

Column: pcbi.1005633.s012.xlsx-Table_S10-Unnamed_52
Caption: There are 82 stage III samples (Table 1), from which 82 sDNBs were identified (**S10 Table**)  The genes of sDNB of every sample in stage III for THCA.(XLSX)  Click here for additional data file
Genes (61): SERGEF, DKK1, RNASE11, TMEM215, CLU, UNC5CL, CC2D2B, RAD23B, LPL, NXPE4, BNC1, NBL1, CST6, NTM, RTL4, MKX, LCN6, ENPP3, KRT75, MUC5B, KLK12, SFTPA2, CST5, CAMK2N1, PCSK1N, CALN1, PCDHA3, KRT15, MEGF11, KLK10, DHDH, COMP, SYT8, VSTM2L, SSX1, PLCD3, IBSP, C2CD4A, NT5C1A, GABRA1, DACH2, FIGNL2, KRTAP2-1, SRXN1, CASTOR2, TMT1B, CFTR, KISS1, ZSCAN4, RASGRF1, CCND1, RFLNA, SALL3, FOXQ1, GABRA6, GALE, RBP4, CD55, CXCL5, PDZK1IP1, TSC22D1

Column: pcbi.1005633.s012.xlsx-Table_S10-Unnamed_53
Caption: There are 82 stage III samples (Table 1), from which 82 sDNBs were identified (**S10 Table**)  The genes of sDNB of every sample in stage III for THCA.(XLSX)  Click here for additional data file
Genes (65): PDZK1IP1, MCEMP1, CDH9, GDNF, IGFL1, LAD1, KLK8, IGSF1, C1QL1, CSF2, SLC2A1, MROH6, FUT9, ACBD7, NPTX2, CTHRC1, DLX4, RETN, SYT1, TINCR, CSMD2, PLA2G12B, KLK10, NR2E1, RGS4, KLK11, ALK, RAB27B, PC, FAM178B, GOLT1A, GRM4, EPS8, KIAA0408, TCN1, ADORA1, TEX35, ELFN2, PIP, ADRB3, HUNK, UNC5B, TGM3, RASD2, SLC27A6, FOXI2, TMEM40, BNC1, STAM, CCNA1, SLC2A13, ENTPD1, ASTL, C5AR2, CSMD1, QPCT, CC2D2B, GALNT7, SLC7A4, RNASE11, CATSPER1, MYBPHL, PDCL2, ABCC11, C4orf17

Column: pcbi.1005633.s012.xlsx-Table_S10-Unnamed_54
Caption: There are 82 stage III samples (Table 1), from which 82 sDNBs were identified (**S10 Table**)  The genes of sDNB of every sample in stage III for THCA.(XLSX)  Click here for additional data file
Genes (66): PSG6, GALE, KRT6C, CA7, NT5C1A, BIRC7, CD55, ESPN, FSTL4, RDH5, CDSN, CITED1, BEAN1, EPHX3, LCE1E, DMBX1, PHACTR3, SH3TC2, ELFN2, FGF19, REN, IFNE, PCSK1N, NGEF, KCNK3, STAC, IGFL1, SCG5, HAPLN1, PSG4, CCNA1, ECM1, CSRP3, TMT1B, PLPPR1, FUT9, CD1A, EMILIN2, STRA6, TMPRSS11F, WT1, ALDH1A3, RNASE12, GALNT7, IL17RD, C1orf115, PRLHR, TYR, GOLT1A, GDF15, KLK5, CLDN10, C1QL2, MEPE, OR2G6, AHNAK2, SCEL, NUDT11, KRT15, KRT78, SEZ6L2, XKRX, UBE2QL1, FOLH1, OR4D6, GPR156

Column: pcbi.1005633.s012.xlsx-Table_S10-Unnamed_55
Caption: There are 82 stage III samples (Table 1), from which 82 sDNBs were identified (**S10 Table**)  The genes of sDNB of every sample in stage III for THCA.(XLSX)  Click here for additional data file
Genes (62): HES2, CTXN1, MYRF, GABRA6, GRIK3, NTM, MACROD2, RAB27B, PITX3, ENTPD1, KLHDC8A, SHISA6, NUDT11, DEFA1B, FGF19, ANTXRL, HAPLN1, KIAA0319, CHI3L1, CYP24A1, MUC4, ACAN, NOX4, IGSF1, PLPPR1, CYP1B1, PPP1R3G, SPRR2D, SLPI, SPRR3, PSG3, MROH6, CAPN3, FAM178B, REN, CD109, IL1RAP, RNASE11, TMEM79, TMEM278, RXRG, LEMD1, STAC, TMEM215, SYT12, RFLNA, PCSK9, VGLL1, BRINP2, ITGA3, COL6A5, GRM4, SCUBE1, ZCCHC12, GLS2, C2CD4A, PHYHIP, MET, ABCC11, CFHR4, GJC1, CSF2

Column: pcbi.1005633.s012.xlsx-Table_S10-Unnamed_56
Caption: There are 82 stage III samples (Table 1), from which 82 sDNBs were identified (**S10 Table**)  The genes of sDNB of every sample in stage III for THCA.(XLSX)  Click here for additional data file
Genes (63): ZCCHC12, CRLF1, KLK11, SLC7A4, IGSF1, RYR1, PRUNE2, CITED1, PLA2G12B, CDSN, SFTPB, C1orf115, GALNT7, PSG3, FUT9, ZNF560, PLA2G2E, FRMD5, CXCL5, DTX4, DMBT1, SLC22A24, F7, NOX1, SACK1A, RNF183, NMU, APOC2, GABRA6, PSG4, DRAXIN, UGT2B4, SPOCK1, FNDC4, DRGX, UBE2QL1, CC2D2B, RBFOX1, MYBPHL, BNC1, KISS1R, MMP1, TMEM100, PTCHD4, SAA1, SERPINA1, WNT7A, KLK10, GPR37, EHF, CHI3L1, NIBAN1, LPAR5, CCDC74A, TESC, TMEM79, PASK, PSG11, ENTPD1, KRT6B, PSG5, APOH, GGCT

Column: pcbi.1005633.s012.xlsx-Table_S10-Unnamed_57
Caption: There are 82 stage III samples (Table 1), from which 82 sDNBs were identified (**S10 Table**)  The genes of sDNB of every sample in stage III for THCA.(XLSX)  Click here for additional data file
Genes (66): CTXN1, GDNF, NETO1, GDF15, C1orf115, NTM, LRRK2, HS6ST2, LY6G6C, PLA2G12B, MPZL2, FRMD3, CFTR, OR4D10, GRM4, IFNA13, TNFSF18, MATN3, ZCCHC12, LAMB3, GABRD, PLA2G10, C11orf86, TMEM63B, DMD, MMP1, ST14, LRATD1, CRLF2, PCDHA5, DSG3, BRINP2, KLK10, FABP3, BNC1, VSTM1, RAET1G, UBE2QL1, ACOT12, KLK1, UCHL1, TESC, REN, ZNF560, SIGLEC15, COL10A1, CBLN1, PNMT, GOLT1A, ALK, COL11A1, PITX2, HRK, LEMD1, ACBD7, GALE, CC2D2B, LZTS1, CAPN9, MROH6, ADAMTS9, RETN, KRT15, DNASE1L2, LCN2, NRP2

Column: pcbi.1005633.s012.xlsx-Table_S10-Unnamed_58
Caption: There are 82 stage III samples (Table 1), from which 82 sDNBs were identified (**S10 Table**)  The genes of sDNB of every sample in stage III for THCA.(XLSX)  Click here for additional data file
Genes (65): TRIM29, CAPN9, TPD52L1, C11orf86, PTCHD4, CELF4, CHST6, MCEMP1, PLEKHN1, LRRK2, DPP4, HOXD1, MATN3, NECTIN4, CLDN2, OLAH, RIPPLY1, PLCD1, RNF183, KLK10, SPRR2D, TRIM36, TAFA2, TMT1B, CTXN3, KIAA1549L, FUT9, COL8A2, GOLT1A, MUC4, TMEM278, AZU1, LCN2, CAPN8, ABCA12, GALNT7, SEZ6L2, BNC1, LRG1, CYP2W1, SRCIN1, PLCD3, MYBPH, LY6G6C, CPT1C, ZDHHC22, TENM1, COL10A1, OR4D10, NDP, BARX1, ASIC4, MACROD2, MS4A8, CD1A, PLA2G10, TRIM54, SFTPA1, MUC5B, CFTR, NT5C1A, ALK, DOK7, SYTL5, RYR1

Column: pcbi.1005633.s012.xlsx-Table_S10-Unnamed_59
Caption: There are 82 stage III samples (Table 1), from which 82 sDNBs were identified (**S10 Table**)  The genes of sDNB of every sample in stage III for THCA.(XLSX)  Click here for additional data file
Genes (62): SLC6A14, TMPRSS4, PRSS23, CDKL4, CBLN1, SLC7A4, CRLF1, QSOX1, GLDN, SCN10A, FUT3, CBLN4, ETNK2, PSG6, EVA1A, CLCA2, TRPV4, HOXD1, CITED1, TENM1, PHACTR3, FSTL4, CXCL17, COL13A1, DUSP9, SIGLEC6, RASGRF1, CNIH3, NGEF, FRMD5, PLA2G10, SYTL5, CFAP95, ABCC11, KISS1, GGCT, VSTM2L, SFTPA2, KLK10, GABRA6, TDRD1, DRAXIN, COL11A1, RETN, CAMK2N1, ENPP3, TMT1B, IGSF1, CRLF2, LRP4, CRCT1, DTX4, GRM4, NT5C1A, STAM, IL31RA, KCNQ3, GALE, CTHRC1, TNFSF18, EPYC, SPRR2D

Column: pcbi.1005633.s012.xlsx-Table_S10-Unnamed_60
Caption: There are 82 stage III samples (Table 1), from which 82 sDNBs were identified (**S10 Table**)  The genes of sDNB of every sample in stage III for THCA.(XLSX)  Click here for additional data file
Genes (63): RXRG, GOLT1A, BNC1, GALE, ATP10B, RBFOX1, NMU, NGEF, ULBP2, JPH3, CD164L2, CYP2W1, ADAMTS14, CELF4, GABBR2, ACBD7, SLC22A24, LPAR5, RNASE11, CACNG4, KRT15, SFTPB, OPN5, KCNN4, SPAG6, ALDH3B2, LRP4, LAD1, IL36RN, RETN, FNDC4, EVA1A, CRABP2, ERN2, NECTIN4, C2CD4A, KCP, GRIN3B, MSMB, RAB27B, WTIP, DCHS2, LCN6, BCL2L1, SULT4A1, DEFB1, SEZ6L2, ENO3, STAC, CST5, PC, BAIAP3, TMT1B, ATCAY, PDZK1IP1, CORIN, ADTRP, PRMT8, GRM4, TM4SF4, PLAU, CLU, ARHGAP36

Column: pcbi.1005633.s012.xlsx-Table_S10-Unnamed_61
Caption: There are 82 stage III samples (Table 1), from which 82 sDNBs were identified (**S10 Table**)  The genes of sDNB of every sample in stage III for THCA.(XLSX)  Click here for additional data file
Genes (63): TIAM1, FOXI2, GCGR, ABTB2, DCHS2, IBSP, FRMD5, PIWIL1, LRRK2, DTX4, SULT4A1, KLK12, ELANE, SLC6A14, RASD2, CAPN8, SYTL5, SEZ6L2, SFTPB, CALML3, CD1A, LCN2, CRLF2, HOXD1, DCBLD2, ELFN2, LRG1, RNASE11, TENM1, KLK5, GALNT7, CCDC83, RBFOX1, CRLF1, ABCA12, RFLNA, GJB4, PLPP4, PCSK1N, CYP26A1, NGEF, SPOCK3, LPL, GPR162, PROS1, NELL2, PRMT8, EVA1A, KLK10, SERPINB4, SDK1, DMBX1, SIX1, KLK11, MTUS2, LCE1B, CST5, C11orf86, PPEF1, HS3ST2, PRR32, MID1IP1, ALOX5

Column: pcbi.1005633.s012.xlsx-Table_S10-Unnamed_62
Caption: There are 82 stage III samples (Table 1), from which 82 sDNBs were identified (**S10 Table**)  The genes of sDNB of every sample in stage III for THCA.(XLSX)  Click here for additional data file
Genes (64): KLHDC8A, BMX, GALNTL6, KRT19, IL1RAP, LAD1, IBSP, PLA2G2E, CSF2, MROH6, PRSS1, PTPRZ1, CREB3L1, CC2D2B, CXCL5, KLK10, HAPLN1, FAXC, SAMD11, NOD1, TACSTD2, INAVA, ITGB4, ULBP2, CYP2S1, ACBD7, CPT1C, PRSS12, KRT15, REEP2, APOA2, IFNA1, SCN1B, ZCCHC12, ITGA3, HPCAL4, XIRP2, FSTL4, TGFA, EPHA10, DHRS3, PSG9, KLK12, ESPN, CLDN2, TAFA2, MEPE, WNT7A, CHI3L1, NECAB2, SSTR3, ECM1, COL11A1, SPAG11A, PCDHA6, OLFML3, KRT75, GALNT7, SPRR2D, TENM1, PRTN3, MANEAL, EVA1A, TECTB

Column: pcbi.1005633.s012.xlsx-Table_S10-Unnamed_63
Caption: There are 82 stage III samples (Table 1), from which 82 sDNBs were identified (**S10 Table**)  The genes of sDNB of every sample in stage III for THCA.(XLSX)  Click here for additional data file
Genes (63): MUC20, SFTPA1, CPLX2, GRM4, NT5C1A, DTX4, HMGA2, LCN6, RAET1E, CPNE4, VSNL1, CACNG4, LCN2, SLC6A14, ZPLD1, SERPINA1, PLCD3, CCDC63, C2orf80, TGFA, GGT6, HAPLN1, RNASE11, CEACAM8, CD55, TNFSF18, KLK10, DHDH, PRMT8, EGFL6, PAX2, GOLT1A, COL10A1, OBP2B, CD1A, HPCAL4, POSTN, RASD2, CRCT1, CDH19, DCHS2, CRYBG2, BRINP2, PRR32, TRIM29, MET, LRP4, SUGCT, CATSPER1, CHI3L1, GALE, MFAP2, PRSS1, SHISA6, IBSP, LAMB3, MC5R, RBFOX1, PLPP4, CHST2, CST5, COL13A1, DPP4

Column: pcbi.1005633.s012.xlsx-Table_S10-Unnamed_64
Caption: There are 82 stage III samples (Table 1), from which 82 sDNBs were identified (**S10 Table**)  The genes of sDNB of every sample in stage III for THCA.(XLSX)  Click here for additional data file
Genes (66): SLC6A20, PIGR, PLEKHN1, CDH6, GRHL3, SAA1, SDK1, NAPSA, MET, MAGEE2, TUSC3, PLA2G12B, CST6, IBSP, GLP1R, KRT15, SRCIN1, KLK11, OC90, ACBD7, FXYD3, GALE, ULBP1, ADORA1, ZFR2, LOX, CST2, LAD1, CDK5RAP2, PDZK1IP1, MOGAT2, CCNA1, GABRA6, AQP12B, GALNT7, TMT1B, ABCG4, COMP, MYBPHL, PSG6, STRA6, PITX3, KRT6B, SFTPB, KLK10, DTX4, AZU1, CDO1, ETV4, PRR15, HOXD1, PCSK1N, NECTIN4, NLRP10, ASPHD1, C11orf86, GRB7, ST6GALNAC5, SLC60A1, DGCR6, CTXN1, CA7, SLITRK4, RETN, XDH, RIPPLY1

Column: pcbi.1005633.s012.xlsx-Table_S10-Unnamed_65
Caption: There are 82 stage III samples (Table 1), from which 82 sDNBs were identified (**S10 Table**)  The genes of sDNB of every sample in stage III for THCA.(XLSX)  Click here for additional data file
Genes (64): DCC, KCP, DRAXIN, LRRTM4, NAPSA, OCSTAMP, RASGRF1, ESPN, RNF183, SERPINB3, HOXD1, NR0B1, CASTOR2, INAVA, KLHL34, PSG1, PLA2G10, XPR1, STAM, RTL4, UPK2, NUDT11, OBP2B, GALE, IL36RN, XKRX, DAW1, KISS1R, C11orf86, C5orf46, SOHLH1, SLC35F2, NGB, BPIFC, TTYH1, CDH10, HP, NGEF, SRPX2, EPHA10, IGFL3, MYBPHL, IGFL2, OPCML, PLPPR3, TMPRSS4, TACSTD2, GPT2, DCHS2, ABCA12, LCN2, SERPINA1, BCL2L1, ARHGAP36, GALNT5, ALK, GALNT7, NXF3, SFTPA2, HPCAL4, NBPF6, GABRD, RNASE10, MFAP2

Column: pcbi.1005633.s012.xlsx-Table_S10-Unnamed_66
Caption: There are 82 stage III samples (Table 1), from which 82 sDNBs were identified (**S10 Table**)  The genes of sDNB of every sample in stage III for THCA.(XLSX)  Click here for additional data file
Genes (61): LCN2, LHFPL3, TYRO3, TGFA, PLA2G10, CST6, CST5, AWAT2, TMEM252, NOVA1, MISP, IGFL1, MET, SLC7A10, STMN2, HP, LIPH, PLCD3, KCNQ3, GALE, SYT2, KRT15, STRA6, RTL4, PRSS12, AZU1, C6orf15, MELTF, CYP24A1, KLK10, ARHGAP36, CXCL17, CDH22, RHOV, FAM178B, MRGPRX2, SERGEF, ELFN2, TMEM40, PHYHIP, SPTB, OPCML, MXRA8, HHATL, PRSS1, LYNX1, FUT2, CAMK2N1, DSC3, GDF5, SCN1B, SRCIN1, FUT9, LCN6, XPR1, ENTPD1, BNC1, LY6G6C, RDH5, SLC34A2, DSG4

Column: pcbi.1005633.s012.xlsx-Table_S10-Unnamed_67
Caption: There are 82 stage III samples (Table 1), from which 82 sDNBs were identified (**S10 Table**)  The genes of sDNB of every sample in stage III for THCA.(XLSX)  Click here for additional data file
Genes (62): S100A5, SRL, ARMCX3, SLC35F2, LOXL2, CAMK2N1, SHISA6, NECTIN4, SLC30A3, ACBD7, FUT3, OR4F21, ANXA8, HRH1, CITED1, CD164L2, BNC1, KRT13, CHL1, MXRA8, LRP4, LIN9, MAPK13, CCNA1, MAGEC3, CACNG4, KRT6B, ITGA3, CST2, TMT1B, NELL2, WIF1, PLCD3, CTXN1, TUSC3, ASPNAT, TENM1, SEZ6L2, CDKN2A, PCDHAC2, TCN1, UNC5CL, SYTL5, MET, PCDHA6, SLC5A2, KRT75, PPP1R7, CTAG1B, SLITRK4, SFTPA2, PSG1, TMEM40, ZNF560, PRR32, RAB27B, AWAT2, TMPRSS6, POSTN, ADAM12, DMD, STAC

Column: pcbi.1005633.s012.xlsx-Table_S10-Unnamed_68
Caption: There are 82 stage III samples (Table 1), from which 82 sDNBs were identified (**S10 Table**)  The genes of sDNB of every sample in stage III for THCA.(XLSX)  Click here for additional data file
Genes (59): IL36RN, RASGRF1, RNF183, BIRC7, KLK6, STK32A, CHI3L1, TRPC5, KLHDC8A, THRSP, PHYHIP, ABTB2, PLD3, CDH22, S100A6, BCL2L1, PRMT8, FAM178B, ADCY2, KLK12, SFTPB, TMEM100, RASD2, CSF2, CLDN10, ABCC11, EPHA10, AMTN, PGLYRP4, CAPN8, CRLF2, SMIM24, PDZK1IP1, FUT3, PLCD3, FOXQ1, ATP10B, FGF5, PLA2G10, PAX9, ALPP, CARNS1, ICAM5, SYT1, RAET1E, MXRA5, RBFOX1, KLK10, APOE, KRT79, NGEF, TMT1B, MAPT, GALNT7, MMP11, HCN4, CITED1, MAT1A, GJB4

Column: pcbi.1005633.s012.xlsx-Table_S10-Unnamed_69
Caption: There are 82 stage III samples (Table 1), from which 82 sDNBs were identified (**S10 Table**)  The genes of sDNB of every sample in stage III for THCA.(XLSX)  Click here for additional data file
Genes (65): CRLF2, KCP, TMEM278, GLDN, SRPX2, CHST6, HPCAL4, GNAZ, CBLN2, TSC22D1, PRPH, LCN6, STK32A, AKR1B1, CLDN2, CST6, SCN1B, MRC2, KLK10, KCNT1, PHYHIP, KLK7, SIL1, DSC3, FRMPD4, KANK4, PRSS12, FABP6, GABRA6, TMEM184A, NGEF, RGS4, RBFOX1, FAM178B, PSG9, PLCD3, OR4D6, RSPO1, PSG8, PSG6, COL13A1, CYP4B1, CATSPER1, TRIM54, CALB2, SERPINA1, SFTPA1, GRHL3, KLK11, IVL, PLA2G12B, GABRA1, SRD5A2, ABTB2, ARHGAP36, CXCL14, MICAL2, AHNAK2, LAMB3, SPRR1B, SRRM4, ALDH3B2, XKR7, C2CD4A, NTF3

Column: pcbi.1005633.s012.xlsx-Table_S10-Unnamed_70
Caption: There are 82 stage III samples (Table 1), from which 82 sDNBs were identified (**S10 Table**)  The genes of sDNB of every sample in stage III for THCA.(XLSX)  Click here for additional data file
Genes (58): PSG6, SPRR3, LAMB3, STAC, LEMD1, DTX4, UPK2, KRT25, IL37, COMP, TGFA, ACBD7, PLPPR5, KCP, KCNQ3, C2CD4A, POSTN, G6PD, SLIT1, HPN, PDLIM4, PRMT8, PLA2G2E, CEMIP, YPEL4, FUT3, CXCL5, TENM1, BRINP2, FAM25A, KRT15, GLDN, FAM178B, SHC4, PRAC1, FN1, A4GALT, LY6G6C, RNF183, ALK, ETNK2, ASPHD1, EPHX3, SSTR2, PITX3, IGFBP6, RNASE12, BEST3, TRIM36, NGB, PLA2G12B, LCN2, MAMLD1, TBC1D2, PLPP4, F2RL2, HOXC13, IGLL1

Column: pcbi.1005633.s012.xlsx-Table_S10-Unnamed_71
Caption: There are 82 stage III samples (Table 1), from which 82 sDNBs were identified (**S10 Table**)  The genes of sDNB of every sample in stage III for THCA.(XLSX)  Click here for additional data file
Genes (60): GPRC6A, ST8SIA2, RDH5, RASGRF1, CHST6, KISS1, ZCCHC12, ADORA1, GPR61, OBP2B, SIGLEC15, HHATL, RAB27B, SLIT1, GABRB2, LIPH, LAD1, PLEKHS1, CFTR, TENM1, RXRG, C1orf226, ABCA12, SCN1B, GABRA6, CXCL5, OR4D10, B3GNT3, SFTPA1, ELFN2, CST5, MS4A12, CST6, NPW, HAPLN1, C8B, NLRP10, PLPPR5, KLK10, ITGB4, CAMK2N1, MXRA8, FOXI2, LCN2, LRP4, FRMD5, ESPN, BEAN1, LGR5, RAET1E, TMT1B, CD55, NOX4, C11orf86, TMEM79, HPN, CRABP2, CILP2, CDKN2A, GRM5

Column: pcbi.1005633.s012.xlsx-Table_S10-Unnamed_72
Caption: There are 82 stage III samples (Table 1), from which 82 sDNBs were identified (**S10 Table**)  The genes of sDNB of every sample in stage III for THCA.(XLSX)  Click here for additional data file
Genes (64): PLEKHN1, KLK3, PLA2G5, PLA2G10, IGSF1, PRMT8, CBLN1, SPINK7, TMT1B, GALE, RNF183, SLC35F2, ASPHD1, ETV4, IGFL1, EPHA10, MFGE8, KLK5, CITED1, MDFI, RNF157, TGFBR1, CEACAM6, CHRNB4, GRB7, GGT6, LCN2, PIWIL1, ALK, CASTOR2, CST6, NETO1, NUDT11, PPP1R1B, GAP43, DCHS2, LGR5, NMU, DAW1, HCAR2, FAM178B, SLC39A12, MUC21, BNC1, ARHGAP36, SYT12, LGALS3, ETNK2, NAPSA, KLHDC8A, TMEM79, PLA2G12B, NRCAM, DIRAS1, CD207, KRT6C, GJB3, CST5, SPAG11A, RAET1G, LRRK2, SPINT1, PLPPR3, MYBPH

Column: pcbi.1005633.s012.xlsx-Table_S10-Unnamed_73
Caption: There are 82 stage III samples (Table 1), from which 82 sDNBs were identified (**S10 Table**)  The genes of sDNB of every sample in stage III for THCA.(XLSX)  Click here for additional data file
Genes (60): UNC5B, RDH5, CRLF2, SRCIN1, AQP5, HCN4, CD109, ASPHD1, PLEKHN1, HOXD1, SLITRK6, ST8SIA5, FOLH1, TAFA5, PLPPR5, RSPO1, IGSF1, ADGRF4, PPEF1, IL17RD, MCEMP1, KRT3, PLA2G2E, OPCML, MATN3, KLK10, TPSD1, MDK, GAP43, TYRO3, KCP, ST6GALNAC5, SEZ6L2, SEMA3E, RNF157, SPANXB1, PROS1, NKAIN4, ZCCHC12, CTXN1, GREM1, MEX3A, TMEM40, GRM4, FAM20A, PRTN3, BIRC7, TMPRSS6, ARSL, PSG1, DRAXIN, LAMB3, GDA, ACAN, LTBP1, COL5A1, IL37, PSG6, ALOX15B, ACOT12

Column: pcbi.1005633.s012.xlsx-Table_S10-Unnamed_74
Caption: There are 82 stage III samples (Table 1), from which 82 sDNBs were identified (**S10 Table**)  The genes of sDNB of every sample in stage III for THCA.(XLSX)  Click here for additional data file
Genes (62): CIT, CST2, HPCAL4, ABTB2, NLRP10, NKAIN4, ST8SIA5, TMEM100, LRRK2, TRIM54, CST6, MISP, LCN6, KRT79, CBLN4, DAW1, GABRA6, CD276, QPCT, OPCML, DMBX1, LAMB3, GOLT1A, MGAT3, RXRG, CDSN, CSF2, ALOX12B, GABRB2, GJD4, AGR2, FAM178B, ESPN, CRLF2, SFTPB, CHI3L1, SPOCD1, GALE, SERPINA1, MEGF10, MMP16, OLAH, CITED1, NUDT11, DHDH, ISM2, EHF, PLEKHN1, CYP26A1, ZSCAN4, CDH4, SLC18A2, GBA3, NBPF6, MATN3, SLC35D3, CDKN2A, CXCL17, KRT15, ADAM12, PNPLA5, ZMAT3

Column: pcbi.1005633.s012.xlsx-Table_S10-Unnamed_75
Caption: There are 82 stage III samples (Table 1), from which 82 sDNBs were identified (**S10 Table**)  The genes of sDNB of every sample in stage III for THCA.(XLSX)  Click here for additional data file
Genes (63): SNX25, ESPN, ZCCHC12, IL36RN, ADGRB3, PDCL2, ITIH2, TMEM79, KLC3, CALML3, RP1, PLA2G10, ANO6, TAGLN3, TRIML2, ATP12A, NUDT11, OLAH, NBPF4, PLCD3, MMP11, NECTIN4, SEC14L4, HRK, SERPINB5, CLDN2, SLCO4C1, KCNQ3, TRHR, INSM2, IQSEC3, SLCO1C1, SPRR2D, GJA10, C11orf86, REN, MMP16, KCP, RDH5, LIPH, MYBPH, SLIT1, PSG4, TGFA, TNNC2, PDE5A, ANXA8, KLHDC8A, TENM1, PLA2G2E, BRINP2, ENTPD1, SPACDR, GABBR2, NGEF, MACROD2, ELFN2, KLK5, GALE, SYT1, SLC39A12, HORMAD1, PLPPR1

Column: pcbi.1005633.s012.xlsx-Table_S10-Unnamed_76
Caption: There are 82 stage III samples (Table 1), from which 82 sDNBs were identified (**S10 Table**)  The genes of sDNB of every sample in stage III for THCA.(XLSX)  Click here for additional data file
Genes (62): UNC5CL, OR5A1, NELL2, KLK10, PLA2G12B, COL11A1, PLPPR1, AZU1, RHBG, FAM178B, THRSP, ADCY8, FGFR3, LRRK2, CCKAR, CALHM4, ITIH2, TMEM79, PHYHIP, RASD2, BRINP2, PSG3, ENTPD2, PLCD3, MUC21, KRT15, KLHDC8A, GLB1L3, VGF, LRRC52, PXDN, MC5R, C2CD4A, NTM, ADRB3, IGFL2, FRMD5, GRM4, SLC6A14, ECM1, PRSS3, IGSF1, SYTL5, GLS2, SPOCD1, AQP6, TMEM163, CHAT, IGFL1, OPCML, GPR143, CXCL17, FGF19, FAM20A, PCSK1N, MDFI, LURAP1L, LRP4, PRMT8, SEZ6L2, MS4A15, STAC

Column: pcbi.1005633.s012.xlsx-Table_S10-Unnamed_77
Caption: There are 82 stage III samples (Table 1), from which 82 sDNBs were identified (**S10 Table**)  The genes of sDNB of every sample in stage III for THCA.(XLSX)  Click here for additional data file
Genes (59): KRT15, NELL2, KLK7, NAPSA, LCN2, FXYD3, TBX10, LRATD1, IBSP, SLC12A5, GRB7, KRT16, KBTBD12, EPYC, SLC34A2, KLK10, SUGCT, IGFL1, PLA2G12B, RTL4, LAMB3, JPH3, STRA6, GJB3, DHDH, FUT3, GPRC6A, PHKA1, AHNAK2, ADORA1, PLCD3, CXCL5, SLC7A14, TMEM130, NGEF, PERP, PROS1, TMEM132D, ZCCHC12, MET, ADAM12, SFTPA1, AKR1B10, SPRR3, CFTR, GRM5, SRPX2, RXRG, RAET1E, PITX3, DMBX1, ST3GAL5, EVA1A, ARHGAP36, POF1B, PAQR6, SERPINB3, SPRR1B, SYTL5

Column: pcbi.1005633.s012.xlsx-Table_S10-Unnamed_78
Caption: There are 82 stage III samples (Table 1), from which 82 sDNBs were identified (**S10 Table**)  The genes of sDNB of every sample in stage III for THCA.(XLSX)  Click here for additional data file
Genes (60): FUT3, PIANP, UCK2, CHI3L1, PRSS1, CATSPER1, PSG1, AMTN, CITED1, ESPN, MUC21, MSMB, RDH5, SFTPA1, TMEM278, CDH4, TAS1R1, PLCD3, THRSP, HS6ST2, GABRA6, GRHL3, SEZ6L2, LONRF2, TNFSF15, EVA1A, RETN, MANEAL, SRPX2, PRR32, RTL4, RASGRF1, REN, TRHR, IBSP, CBLN1, KRT15, FAM178B, LYPD3, DCSTAMP, OR4D10, LRP4, RAET1E, TGFA, OVCH2, PTPRU, SLC9A5, SULT2A1, FAM3D, HOXD1, FAXC, C11orf86, CRYBG2, KLK11, PCSK1N, HPCAL4, RXRG, SPINK7, TLCD3B, PLA2G10

Column: pcbi.1005633.s012.xlsx-Table_S10-Unnamed_79
Caption: There are 82 stage III samples (Table 1), from which 82 sDNBs were identified (**S10 Table**)  The genes of sDNB of every sample in stage III for THCA.(XLSX)  Click here for additional data file
Genes (59): G6PD, S100A1, CDC20B, GABRG3, THRSP, LRRC15, KISS1, DTX4, EPHX3, RND2, CTHRC1, GLDN, RXRG, CLDN10, CD109, PRSS37, PSG8, CCNA1, FGF19, TMEM100, RET, RTL4, UNC5CL, PCDHAC2, KIAA1549L, SPECC1, MSLN, ZNF469, PTCHD4, TGFA, COL8A2, SLPI, CDH6, TMEM79, EPS8, PCDHGC5, NHLH2, GABRA6, SERPINA1, CTXN1, CAMK2N1, LHFPL4, TINCR, SPTBN2, TRIM46, PITX3, FNDC4, PLA2G2E, TRHR, DMBX1, PSG4, TPRG1, ACBD7, CITED1, CC2D2B, CEACAM20, HNF1B, RASD2, NPW

Column: pcbi.1005633.s012.xlsx-Table_S10-Unnamed_80
Caption: There are 82 stage III samples (Table 1), from which 82 sDNBs were identified (**S10 Table**)  The genes of sDNB of every sample in stage III for THCA.(XLSX)  Click here for additional data file
Genes (59): THRSP, GRB7, NUDT11, PAX2, ALK, FAM20A, PDZK1IP1, CAMK2N1, MGAT3, COL13A1, HAP1, INAVA, LRATD1, PPBP, PSG5, TMEM130, FGFR3, MISP, SYT1, CD1A, RXRG, PLPP4, SPOCD1, HPCAL4, FGA, LRRK2, ITGB4, SFTPB, SPRR2D, OVCH2, SRPX2, MDGA2, KRT27, CACNA1E, S100A5, TMEM215, GABRA6, KRT6C, AHSG, SFTPA2, IGSF1, CCN4, GRM4, CLDN10, DTX4, AQP5, SPINK7, CELF4, SMIM24, BRINP2, PHYHIP, IL36RN, MET, CATSPER1, FOLH1, BTNL9, CEACAM6, RASD2, SERPINA1

Column: pcbi.1005633.s012.xlsx-Table_S10-Unnamed_81
Caption: There are 82 stage III samples (Table 1), from which 82 sDNBs were identified (**S10 Table**)  The genes of sDNB of every sample in stage III for THCA.(XLSX)  Click here for additional data file
Genes (60): CBLN1, PLEKHA4, PCDHA6, IFNE, CRLF2, SIGLEC6, PTPRU, DRAXIN, CST5, CDH6, STRA6, AQP6, TMEM163, NMU, S100A7, LRP4, ABTB2, CTXN1, COL10A1, FIMP1, PSG1, CD164L2, ANXA8, GABRG3, INF2, ESPN, EVA1A, GALE, DNTT, LAD1, TGFA, SYNPR, PLEKHN1, ANKRD1, SLIT1, NRK, MANEAL, DSG3, TINCR, HOXA11, MFGE8, LGALS13, NELL2, TTR, PLPP4, FAM20A, BNIPL, OPCML, C1QL1, SDK1, ZCCHC12, BNC1, ITIH2, SLC34A2, NGEF, SPRR2D, PRSS3, GRM4, CREB3L1, CLCA1

Column: pcbi.1005633.s012.xlsx-Table_S10-Unnamed_82
Caption: There are 82 stage III samples (Table 1), from which 82 sDNBs were identified (**S10 Table**)  The genes of sDNB of every sample in stage III for THCA.(XLSX)  Click here for additional data file
Genes (64): MCEMP1, SPRR2F, C2CD4A, GABRA6, PIWIL1, TXNRD1, CST1, CHST6, COL2A1, CRLF2, MDFI, CTSB, JPH3, MS4A15, VGLL1, KCP, BNIP5, CITED1, TMEM132D, MMP13, ELFN2, LPL, PLA2G2E, PNMA2, ASTN2, DACH2, PLCD3, SFTPB, TNNI3, NGEF, NPW, ADGRB3, SNX25, CDH6, SPRR2D, PNPLA5, STRA6, PASK, PSG1, FUT3, ATP10B, NYAP2, OR4D10, CALN1, GALE, CD1A, CBLN1, TMEM215, KISS1, ARMCX3, APLN, LRG1, TSC22D1, C1QL2, HCN4, LRP4, KLK10, TMT1B, EPHB3, DPP4, C11orf86, SIGLEC6, GRIA2, FOLH1

Column: pcbi.1005633.s012.xlsx-Table_S10-Unnamed_83
Caption: There are 82 stage III samples (Table 1), from which 82 sDNBs were identified (**S10 Table**)  The genes of sDNB of every sample in stage III for THCA.(XLSX)  Click here for additional data file
Genes (57): HIGD1B, ALOX12B, CEACAM8, FADS6, TMT1B, MET, MATN3, GJD4, ALDH3B2, LHFPL3, FGF19, KLK10, CST5, GALE, RGS4, PLEKHN1, GABRA1, SLIT1, CDH4, TGFA, DAW1, PLPP4, SYT8, FRMD5, ASIC2, C11orf86, RASD2, RAB27B, CITED1, REEP2, CRLF1, SCEL, ADTRP, CACNG4, TMPRSS4, CRYBG2, GOLT1A, FAXC, CFTR, ZPLD1, ITGA3, PLPPR5, MMP11, KLC3, ALOX5, COL2A1, PSG1, SFTA2, CXCL14, ENTPD2, OLAH, NGEF, HCN4, RXRG, SEZ6L2, S100A2, TMEM92

Column: pcbi.1005633.s012.xlsx-Table_S10-Unnamed_84
Caption: There are 82 stage III samples (Table 1), from which 82 sDNBs were identified (**S10 Table**)  The genes of sDNB of every sample in stage III for THCA.(XLSX)  Click here for additional data file
Genes (60): NOVA1, ELFN2, INF2, CTXN1, NPC2, SLC34A2, GPT, CXCL14, MFGE8, DRAXIN, ABCC12, TNFSF18, CDH6, GRM4, LIPH, CDKN2A, ADAM12, ENTPD2, GBX2, PERP, TMEM130, TRIM29, MMP16, BIRC7, CAPN8, CST6, CNGA3, GABRG3, SPATA18, MYBPH, SCEL, SLC6A17, COL11A1, CDH22, RXRG, RTBDN, CDH2, PHACTR3, TGFA, JPH3, COL10A1, MMP11, SLC6A14, KISS1, C2CD4A, SERPINB3, B3GAT1, GOLT1A, CATSPER1, KLK7, ITGA2, ACOT12, MMP14, IL36G, DGAT2, NGEF, KNG1, GAP43, ADRB3, SYTL5

Column: pcbi.1005633.s012.xlsx-Table_S10-Unnamed_85
Caption: There are 82 stage III samples (Table 1), from which 82 sDNBs were identified (**S10 Table**)  The genes of sDNB of every sample in stage III for THCA.(XLSX)  Click here for additional data file
Genes (63): TRPC5, MUC21, RBFOX1, LCN6, ACP7, CST6, GRIA3, TMT1B, ESPN, C5orf46, LCE1B, CRLF1, VGF, C11orf86, UPK2, ARHGAP36, SLC6A14, CRCT1, CALML3, HOXD1, CXCL5, PCDHA6, NOX4, SLITRK4, GRHL3, TACSTD2, TMEM184A, TMEM163, TREML4, SEC14L2, LGALS3, IL37, PDZK1IP1, C2CD4A, KLHL34, CAMK2N1, SULT4A1, FSTL4, IL36RN, SERPINA1, CTSC, ZIC4, HCN4, RHOV, EPS8, TMPRSS4, GDNF, GJB4, HS6ST2, PRR15, EPPK1, HP, CPT1C, CCL17, XPR1, DSC3, SMIM24, INAVA, CST5, NRP2, HMGA2, MISP, GALNT7

Column: pcbi.1005633.s012.xlsx-Table_S10-Unnamed_86
Caption: There are 82 stage III samples (Table 1), from which 82 sDNBs were identified (**S10 Table**)  The genes of sDNB of every sample in stage III for THCA.(XLSX)  Click here for additional data file
Genes (60): TMT1B, APOB, MGAT3, PLCD3, VSTM2L, BCL2L1, MUC1, CFTR, GLT1D1, SPOCK2, ACOT12, POF1B, ADGRF4, SEZ6L2, TMPRSS4, DTX4, RASD2, KLHDC8A, MACROD2, ARHGAP36, DSG1, C1QL1, FAT2, B3GNT3, CAMK2N2, GDF15, EN1, SLC19A3, FOLH1, RXRG, MGLL, ANXA8L1, NECTIN4, ZCCHC12, CITED1, GALNT7, PLPPR3, CCL24, RNF39, PPP1R1B, FRMD5, CSF2, C2CD4A, CBLN1, CST2, HCN4, LTK, ESPN, XKR4, ABCC3, KCP, CA7, PRR15, GABBR2, SCEL, XDH, LRATD1, PDIA2, CA11, MYH2

Column: pcbi.1005633.s012.xlsx-Table_S10-Unnamed_87
Caption: There are 82 stage III samples (Table 1), from which 82 sDNBs were identified (**S10 Table**)  The genes of sDNB of every sample in stage III for THCA.(XLSX)  Click here for additional data file
Genes (58): DHDH, SRCIN1, LRP4, FGFR3, CBLN1, RTL4, ANXA8L1, LRRK2, SUSD4, STRA6, DPP4, RETN, FAM178B, RBFOX1, MROH6, IGFL1, GABRA6, NGEF, OR51E2, C11orf86, SAA2, PDCL2, IGFL4, DSC2, GABRE, ADGRF4, NAPSA, COL1A2, SPOCK1, SLC7A4, LCN2, CLIC5, PLEKHN1, TUSC3, PDZK1IP1, XDH, NGFR, RDH5, ULBP1, RASGRF1, SPINT1, SHF, CELF4, CPNE4, JPH3, SLIT1, PLA2G2E, LRATD1, CD1A, NOD1, ARSL, KLHDC8A, SEZ6L2, CLDN2, RXRG, ELFN2, CELF5, LCN6

Column: pcbi.1005633.s012.xlsx-Table_S10-Unnamed_88
Caption: There are 82 stage III samples (Table 1), from which 82 sDNBs were identified (**S10 Table**)  The genes of sDNB of every sample in stage III for THCA.(XLSX)  Click here for additional data file
Genes (57): PLPPR3, LRP4, BMERB1, CHST6, RYR1, TMEM130, GALNT7, STRA6, ZFR2, OPCML, IGSF1, TGFA, CTHRC1, FOXI2, OR5A1, AWAT2, CDH6, CAPN8, LAMB3, SUSD4, IL36RN, NTM, ABTB2, OR4D10, C1QTNF12, TRHR, PLA2G12B, CATSPER1, DEFB1, PLCD3, LAD1, HNF1B, ADORA1, CACNG4, TRIM54, KCP, NLRP10, MEX3A, SRRM4, TGFB2, AMHR2, UNC5CL, BIRC7, THRSP, SPATA31C1, LIPH, GRIN1, GREM1, OR1F1, SHH, ITGA2, CHAT, CSF2, STAC, CXCL14, CD1A, IL31RA

Column: pcbi.1005633.s012.xlsx-Table_S10-Unnamed_89
Caption: There are 82 stage III samples (Table 1), from which 82 sDNBs were identified (**S10 Table**)  The genes of sDNB of every sample in stage III for THCA.(XLSX)  Click here for additional data file
Genes (58): PLA2G2E, MRC2, HOXD1, OR4D6, CTXN1, CST2, CDSN, CST5, REEP2, UCN2, EPHA10, C11orf86, APLN, LRP4, SEMA3E, CLDN10, GALNT5, ADAMTS14, GABRA6, PNPLA5, PDE5A, ABHD17C, PRSS1, IGSF1, ADGRG2, MET, GRM5, OBP2B, SEZ6L2, SYT1, HPN, KNG1, OR4D10, AHSG, B3GNT7, HRG, GABRB2, TENM1, C1QL1, BNC1, B4GALT6, CABYR, HAPLN1, BRSK1, CITED1, CEACAM6, IL36RN, CHRNB4, SPRR2D, CELF4, XPR1, CALML5, GALE, SERPINA1, ACAN, C2CD4A, NGEF, SLC6A14

Column: pcbi.1005633.s012.xlsx-Table_S10-Unnamed_90
Caption: There are 82 stage III samples (Table 1), from which 82 sDNBs were identified (**S10 Table**)  The genes of sDNB of every sample in stage III for THCA.(XLSX)  Click here for additional data file
Genes (58): ULBP2, COL26A1, MMP13, STAC, KLK11, CDH15, SYT1, CST5, LAD1, FOLH1, TCN1, SHH, KIAA0408, BEAN1, ZMAT3, LRRK2, HPCAL4, RAET1G, SLC6A14, CAPN8, CTXN1, OLAH, LIPH, PLPP4, BAIAP3, KLK5, PLEKHN1, NPW, TMT1B, RAB27B, CRYBG2, APCDD1L, CAMK2N2, LCN6, ABCA12, ST6GALNAC5, CSF2, DOK7, REN, KLHDC8A, EPS8, MYBPH, CXCL17, RXRG, GDF15, DAW1, GCLM, FXYD3, SPRR3, IGFL1, IL36RN, SERPINA1, COL6A5, CITED1, ESPN, MATN3, SMIM24, SPOCD1

Column: pcbi.1005633.s012.xlsx-Table_S10-Unnamed_91
Caption: There are 82 stage III samples (Table 1), from which 82 sDNBs were identified (**S10 Table**)  The genes of sDNB of every sample in stage III for THCA.(XLSX)  Click here for additional data file
Genes (57): OLAH, FRMD5, STAC, S100A5, NECTIN4, GRHL3, ABCA12, HACD1, LRRC39, SCN9A, FXYD3, GGCT, PRR15, GCKR, FAM178B, LPL, CIMIP1, THRSP, VTCN1, OR4D10, LCN2, SHISA6, ICAM4, TBC1D2, RSPO1, REN, RAB27B, IL1RAP, TRPC5, AMTN, TGFA, GABRB2, WNT3A, SERPINA1, HOXC13, ROS1, IGFBP6, TOMM40L, CDH6, SYT2, CACNG4, SCEL, EGFL6, LRP4, ALDH3B2, DHRS3, PLP1, ACBD7, CRLF2, DMP1, PCDHGC4, CPT1C, NPC2, MUC21, GALNT5, RXRG, KRT78
